Paper: PMC10616495
Gene lists read by software from the paper's tables and supplementary files (Rummagene). Names were converted to human gene symbols, whatever the organism studied; row order is not kept.

Column: sfad193_supplemental_file.docx-0-GENE
Caption: custom panel of genes designed for targeting the main genes associated with glomerular pathologies (**Supplementary data, Table S1**)  Click here for additional data file
Genes (83): ACTN4, ADAM19, ALG1, ANLN, APOE, APOL1, ARHGAP24, ARHGDIA, C3, C3AR1, CD151, CD2AP, CD46, CDK20, CFB, CFD, CFH, CFHR1, CFHR2, CFHR3, CFHR4, CFHR5, CFI, CFP, COL4A3, COL4A4, COL4A5, COQ2, COQ6, COQ8B, CRB2, CTNS, CUBN, DGKE, DLC1, E2F3, EMP2, FAT1, FN1, GLA, HNF1B, INF2, ITGA3, ITGB4, ITSN1, KANK1, KANK2, KANK4, LAMA5, LAMB2, LMNA, LMX1B, MAGI2, MYH9, MYO1E, NEIL1, NPHP4, NPHS1, NPHS2, NUP107, NUP205, NUP93, OCRL, PAX2, PDSS2, PLCE1, PMM2, PODXL, PTPRO, SCARB2, SMARCAL1, STS, SYNPO, THBD, TNS2, TRPC6, TTC21B, WDR73, WT1, XPNPEP3, XPO5, ZEB1, ZMPSTE24
